Paper: PMC10020330
Gene lists read by software from the paper's tables and supplementary files (Rummagene). Names were converted to human gene symbols, whatever the organism studied; row order is not kept.

Column: DataSheet_1.xlsx-supplementary_table_S1-gene
Caption: cohort consisting of 7 patients across grades 1, 2 and 3 was included ( **Supplementary Table 4**)  Click here for additional data file
Genes (1806): A2M, A2ML1, ABCC9, ABHD17A, ABHD5, ABL2, ABLIM1, ACAN, ACAP1, ACE, ACTA2, ACTG2, ACTN1, ACTN4, ADA2, ADAM15, ADAMTS9, ADAP2, ADCY4, ADGRE5, ADGRF1, ADGRF5, ADGRL4, ADGRV1, ADIPOR1, ADIRF, ADM, AEBP1, AFAP1L1, AFAP1L2, AFDN, AGPAT2, AGR2, AGR3, AIF1, AIF1L, AK1, AK7, AKAP12, AKAP13, AKAP14, ALCAM, ALDH1A1, ALDH3B1, ALG13, ALOX5AP, AMER2, AMN, ANGPT2, ANK3, ANKRD37, ANKRD66, ANLN, ANP32E, ANPEP, ANXA11, ANXA3, ANXA4, AOPEP, AP1S2, APLNR, APLP1, APOA1, APOBEC3G, APOC1, APOD, APOE, APP, AQP1, AQP3, AQP9, AREG, ARF6, ARHGAP18, ARHGAP27, ARHGAP29, ARHGDIB, ARHGEF17, ARID3A, ARL14, ARL4A, ARL4C, ARL6IP1, ARMC3, ARPC1B, ARRB2, ASCC2, ASPA, ASPM, ASPN, ATAD2, ATAT1, ATCAY, ATF5, ATOSA, ATP1A2, ATP1B1, ATP1B2, ATP6V0E2, ATP6V1E1, AURKB, AVPR1A, B4GALT1, B9D1, BACE2, BAG1, BAMBI, BANK1, BASP1, BBOF1, BCAM, BCAP29, BCAS1, BCHE, BCL11A, BCL2A1, BCL2L11, BEX1, BEX2, BGN, BHLHE40, BICDL2, BID, BIN2, BIRC3, BIRC5, BLNK, BLVRB, BMP5, BNIP3, BST2, BUB3, C11orf96, C11orf97, C12orf75, C16orf89, C19orf33, C1QA, C1QB, C1QC, C1QTNF3, C1R, C1S, C1orf116, C1orf162, C1orf198, C21orf58, C22orf15, C2CD4B, C5AR1, C6orf118, C6orf132, C7, C7orf57, CA2, CA3, CABCOCO1, CADM1, CALCRL, CALHM6, CAMK2N1, CAPG, CAPS, CAPSL, CARD16, CARD8, CARHSP1, CARS1, CATSPERD, CAV1, CAV2, CAVIN1, CAVIN2, CBX5, CC2D2A, CCDC102B, CCDC112, CCDC146, CCDC17, CCDC170, CCDC186, CCDC33, CCDC34, CCDC50, CCDC69, CCDC74A, CCDC74B, CCDC78, CCDC80, CCDC85B, CCL15, CCL21, CCL3, CCL3L1, CCL4, CCL4L2, CCL5, CCN1, CCNA2, CCNB1, CCNB2, CCR7, CCRL2, CD14, CD151, CD163, CD164L2, CD2, CD200, CD24, CD247, CD2AP, CD34, CD37, CD3D, CD3E, CD3G, CD4, CD44, CD48, CD52, CD53, CD55, CD59, CD68, CD69, CD7, CD74, CD79A, CD79B, CD82, CD83, CD86, CD9, CD93, CDC20, CDC42SE2, CDCA3, CDH17, CDH19, CDH2, CDH5, CDHR3, CDHR4, CDHR5, CDK1, CDK5R1, CDKN1A, CDKN1C, CDKN2B, CDKN3, CDO1, CDS1, CDX1, CEACAM1, CEACAM5, CEACAM6, CEBPA, CEL, CEMIP, CENPA, CENPE, CENPF, CENPH, CENPK, CENPM, CENPU, CENPW, CEP126, CEP15, CEP170, CES1, CETN2, CFAP107, CFAP126, CFAP144, CFAP157, CFAP184, CFAP210, CFAP221, CFAP251, CFAP263, CFAP276, CFAP298, CFAP299, CFAP300, CFAP43, CFAP45, CFAP52, CFAP53, CFAP70, CFAP73, CFAP77, CFAP90, CFAP95, CFAP96, CFD, CFH, CFLAR, CHCHD10, CHD7, CHL1, CHML, CHMP1B, CHST9, CIB1, CIBAR2, CIITA, CIMAP1B, CIMAP3, CIMIP1, CIMIP2B, CKAP2, CKAP2L, CKAP4, CKAP5, CKB, CKS1B, CKS2, CLASP2, CLDN11, CLDN3, CLDN4, CLDN5, CLDN7, CLEC11A, CLEC14A, CLEC2B, CLEC2D, CLEC4C, CLEC7A, CLIC3, CLIC6, CLINT1, CLIP1, CLN8, CLSPN, CLTB, CLU, CLXN, CMTM5, CNFN, CNN1, CNP, COL11A1, COL11A2, COL14A1, COL15A1, COL18A1, COL4A1, COL4A2, COL5A1, COL5A2, COL5A3, COL6A1, COL6A2, COL6A3, COL8A1, COL9A2, COL9A3, COLEC11, COMT, COPZ2, COQ4, CORO1A, CORO1C, COTL1, COX4I2, COXFA4L2, COXFA4L3, CP, CPE, CPEB4, CPVL, CPXM2, CRABP2, CRB3, CREB5, CREG1, CREM, CRIM1, CRIP1, CRIP2, CRISPLD1, CRISPLD2, CRMP1, CRNN, CRYAB, CSF1R, CSF2RB, CSF3R, CSRP1, CSRP2, CST6, CST7, CSTA, CTHRC1, CTNNAL1, CTSB, CTSD, CTSH, CTSK, CTSS, CTSV, CTSW, CTSZ, CTXN1, CUX1, CXADR, CXCL12, CXCL14, CXCL16, CXCL17, CXCL2, CXCL3, CXCL8, CXCR3, CXCR4, CXXC5, CYB561A3, CYB5R3, CYBA, CYBB, CYP1B1, CYP2W1, CYP3A5, CYP4B1, CYRIB, CYSRT1, CYSTM1, CYTIP, CYTL1, CYYR1, DAG1, DAPP1, DAW1, DBN1, DCK, DCN, DCX, DDIT4, DDR1, DDX18, DEGS2, DEK, DENND2C, DEPDC1, DERL3, DES, DGAT1, DHFR, DHRS11, DIAPH3, DIPK1B, DIPK2A, DIPK2B, DKK2, DLC1, DLGAP5, DLK1, DLL4, DMKN, DNAAF1, DNAAF11, DNAAF3, DNAAF4, DNAAF6, DNAH11, DNAH12, DNAH5, DNAH9, DNAI4, DNAI7, DNAJB13, DNALI1, DNASE1, DNASE1L3, DNPH1, DOCK5, DOCK9, DOK2, DPCD, DPEP1, DPT, DPY30, DPYSL2, DPYSL3, DRC1, DRC10, DRC12, DRC2, DRC3, DRC8, DRC9, DSP, DST, DTD1, DTHD1, DTYMK, DUSP2, DUSP5, DUSP6, DUT, DYDC2, DYNC2I2, DYNC2LI1, DYNLRB2, DYNLT2B, DYNLT4, DYNLT5, DYSF, DZIP3, EBF1, ECE1, ECM1, ECRG4, ECSCR, ECT2, EDEM1, EDN1, EDNRB, EFCAB10, EFCAB14, EFEMP1, EFHC1, EFHD2, EFNA1, EGFL6, EGFL7, EGLN3, EHD4, EHF, EIF4A3, ELAVL2, ELAVL3, ELAVL4, ELF1, ELF3, ELK3, ELL2, ELN, EMCN, EMILIN1, EMP1, EMP2, ENDOG, ENG, ENKUR, ENO2, ENPEP, ENPP2, ENTPD1, EPAS1, EPCAM, EPHA2, EPHX1, EPS8, EPS8L1, EPS8L2, ERBB3, ERG, ERICH3, ERN1, ERO1A, ERP29, ESAM, ESCO2, ETF1, ETS1, ETS2, ETV3, EVI2B, EVPL, EZH2, EZR, F11R, F13A1, F3, FABP1, FABP2, FABP4, FABP5, FABP6, FABP7, FADS1, FAM162B, FAM174A, FAM216B, FAM229B, FAM241A, FAM3B, FAM3D, FAM43A, FAM53C, FAM81B, FANK1, FBLN1, FBLN5, FBN1, FBXO32, FBXO5, FBXW7, FBXW9, FCER1G, FCGR1A, FCGR2A, FCGR2B, FCGR3A, FCGR3B, FCHSD2, FCMR, FDPS, FERMT2, FERMT3, FEZ1, FGB, FGFBP2, FGL2, FHL1, FHL2, FIGN, FILIP1, FILIP1L, FKBP10, FLNA, FLNB, FLRT2, FLT1, FLT4, FMNL1, FMOD, FN1, FNBP1L, FOLR1, FOLR2, FOSL2, FOXC1, FOXD3, FOXF1, FOXJ1, FPR1, FRZB, FST, FSTL1, FUT3, FUT6, FXYD1, FXYD3, FXYD5, FYB1, FYTTD1, FZD3, FZD4, G0S2, GALNT1, GAP43, GAPT, GAS2L3, GAS7, GASK1B, GATM, GCA, GCHFR, GCNT3, GCSH, GDAP1L1, GDF15, GDI1, GDPD3, GFRA3, GGH, GGT5, GIMAP1, GIMAP4, GIMAP7, GIMAP8, GIPC1, GJA1, GJA4, GJC1, GLIPR1, GLTP, GLUL, GMDS, GMFG, GNA13, GNA15, GNAO1, GNG11, GNG2, GNG3, GNG7, GNL3, GNLY, GON7, GPC2, GPC3, GPIHBP1, GPM6A, GPM6B, GPR146, GPR160, GPR183, GPR65, GPRC5A, GPSM3, GPX3, GPX8, GRAMD1B, GRAMD2B, GRB2, GRHL1, GRIA2, GRN, GSN, GSTA1, GTSE1, GUCY1A1, GUCY1A2, GUCY1B1, GYPC, GZMA, GZMB, GZMH, GZMK, GZMM, H1-2, H1-3, H1-5, H2AC20, H2AC6, H2AX, H2AZ2, H4C3, HAND2, HAPLN1, HAS2, HBEGF, HCLS1, HCST, HDAC2, HEBP2, HEG1, HELLS, HERPUD1, HES6, HHIP, HIF1A, HIGD1B, HIVEP1, HLA-B, HLA-C, HLA-DMA, HLA-DMB, HLA-DPA1, HLA-DPB1, HLA-DQA1, HLA-DQB1, HLA-DRA, HLA-DRB1, HLA-E, HLA-F, HMGA1, HMGA2, HMGB2, HMGB3, HMGCS2, HMMR, HMOX1, HNRNPD, HNRNPR, HOATZ, HOMER3, HOPX, HPGD, HSBP1L1, HSPA12A, HSPA1B, HSPA5, HSPB6, HSPB8, HSPBP1, HSPG2, HTR2C, HTRA1, HYAL2, HYDIN, ICAM1, ICAM2, ICAM3, ICOS, ID4, IDH3A, IDI1, IDS, IER3, IER5, IER5L, IFI27, IFI30, IFI44L, IFITM1, IFITM2, IFT172, IFT22, IFT25, IFT27, IFT38, IFT43, IFT54, IFT57, IFTAP, IGF1, IGFBP2, IGFBP3, IGFBP4, IGFBP5, IGFBP6, IGFBP7, IGSF6, IKZF1, IL10RA, IL11RA, IL18, IL1B, IL1RN, IL2RG, IL32, IL3RA, IL6ST, IL7R, ILK, INA, INPP4A, INSC, INSIG1, INSR, IQCK, IRF2BP2, IRF4, IRF7, IRF8, IRX3, ISG20, ISLR, ISYNA1, ITGA1, ITGA5, ITGA6, ITGAX, ITGB2, ITGB8, ITIH5, ITM2A, ITM2C, ITPRID2, IVNS1ABP, JAM2, JAML, JCAD, JCHAIN, JMY, JOSD1, JPT1, JPT2, JUP, KANK3, KATNBL1, KCNJ8, KCNMA1, KCNMB1, KDM1A, KDM6B, KDR, KHDRBS3, KIDINS220, KIF11, KIF15, KIF1A, KIF1B, KIF20B, KIF21A, KIF22, KIF23, KIF3A, KIF4A, KIF5A, KIF5C, KIF9, KIFC1, KLC1, KLF4, KLF5, KLHL23, KLRB1, KLRD1, KLRF1, KNL1, KPNA2, KRT13, KRT15, KRT17, KRT18, KRT19, KRT7, KRT78, KRT8, KRT80, KRTCAP3, LAMA4, LAMB1, LAMB3, LAMC1, LAMP5, LAPTM5, LAT, LCK, LCN2, LCP1, LCP2, LDAF1, LDB2, LDLRAD1, LDLRAD4, LEPROTL1, LGALS2, LGALS3, LGALS3BP, LGALS4, LGI4, LGMN, LHFPL6, LHX9, LIAT1, LILRA4, LILRB4, LIMD2, LIMS1, LIPA, LIPH, LITAF, LKAAEAR1, LMCD1, LMNB1, LMO2, LMO7, LMOD1, LNX1, LOXL1, LPAR6, LPP, LPXN, LRATD1, LRR1, LRRC10B, LRRC23, LRRC26, LRRC46, LRRIQ1, LRTOMT, LSM4, LSP1, LSR, LST1, LTB, LTBP2, LTC4S, LUM, LXN, LY6H, LY86, LY9, LY96, LYN, LYPD2, LYPD3, LYPLA2, LYVE1, LYZ, LZTFL1, M6PR, MAB21L4, MAD2L1, MAF, MAGI1, MAL, MAL2, MALL, MALT1, MAN1A1, MAP1A, MAP1B, MAP1LC3A, MAP2, MAP2K3, MAP3K2, MAP3K20, MAP3K8, MAP6, MAPKAPK2, MAPT, MAST4, MATN2, MATN4, MBP, MCAM, MCM7, MDH1B, MDM2, MECOM, MEF2C, MEP1A, METRN, METRNL, MEX3A, MFAP2, MFAP4, MFAP5, MFGE8, MFSD1, MGLL, MGP, MGST1, MGST2, MIA, MIEN1, MIS18BP1, MISP, MKI67, MLF1, MLLT1, MLLT11, MME, MMP2, MMP23B, MMRN1, MMRN2, MNDA, MNS1, MOB1A, MOK, MORN2, MORN5, MPEG1, MPZ, MRC1, MRC2, MRGPRF, MRPS31, MRPS6, MS4A1, MS4A4A, MS4A6A, MS4A7, MS4A8, MSI2, MSN, MSR1, MSRB3, MSX1, MT1E, MT2A, MTUS1, MUC1, MUC13, MUC15, MUC20, MUC21, MUC4, MX1, MXD1, MXD3, MYBL2, MYCBP, MYCT1, MYEF2, MYH11, MYH9, MYL9, MYLK, MYO10, MYO1B, MYO6, MYOCD, MZB1, MZT1, N4BP2L1, NAMPT, NAPRT, NASP, NBL1, NCAM1, NCAPG, NCBP2, NCCRP1, NCF1, NCF2, NCKAP1L, NCOA7, NCOR2, NDC80, NDFIP2, NDN, NDRG1, NDRG2, NECTIN4, NEDD4L, NEK10, NEK5, NEK8, NES, NEXN, NFAT5, NFKB1, NFKBID, NFKBIZ, NFX1, NGFR, NHERF2, NIBAN1, NIBAN2, NIBAN3, NICOL1, NID1, NINJ1, NKG7, NLRP3, NME5, NNMT, NOSTRIN, NOTCH3, NOTCH4, NOVA1, NPC2, NPDC1, NPHP1, NQO2, NR2F1, NR2F2, NR3C1, NR4A2, NR4A3, NRP1, NRP2, NRXN1, NSG1, NSG2, NSMCE3, NT5C2, NTAN1, NTM, NUAK1, NUF2, NUPR1, NUSAP1, OCIAD2, ODC1, OFD1, OGFRL1, OGN, OLFM1, OLFML2A, OLFML2B, OLFML3, OLR1, OPN3, OPTN, ORC6, OSCP1, OTUD1, P2RY6, P4HTM, PACRG, PADI1, PAFAH1B3, PAG1, PALLD, PALMD, PARD6B, PARVG, PAX6, PBK, PCBP4, PCDH12, PCDH7, PCLAF, PCNA, PCOLCE, PCP4, PCSK1N, PDE4B, PDE5A, PDGFA, PDGFB, PDGFRB, PDGFRL, PDLIM1, PDLIM3, PDLIM4, PDLIM5, PDLIM7, PDPN, PEA15, PECAM1, PEG3, PERP, PFKFB3, PGM2L1, PGM5, PHACTR1, PHACTR2, PHEX, PHGR1, PHLDA1, PHLDA2, PHYHIPL, PIERCE1, PIEZO1, PIEZO2, PIH1D2, PIK3IP1, PILRA, PIM2, PIM3, PIMREG, PIP5K1B, PITX1, PITX2, PKIA, PLA2G2A, PLAAT3, PLAAT4, PLAC8, PLAC9, PLAT, PLAU, PLAUR, PLD3, PLD4, PLEK, PLEKHA4, PLIN2, PLIN3, PLOD2, PLP1, PLP2, PLPP2, PLS3, PLSCR1, PLSCR4, PLTP, PLVAP, PLXND1, PMAIP1, PMEPA1, PMP2, PMP22, PODXL, PODXL2, POLB, POLR1F, POLR2A, PON2, POSTN, POU2F2, POU3F2, PPARG, PPFIBP1, PPIF, PPIL6, PPL, PPM1K, PPP1R12A, PPP1R12B, PPP1R14A, PPP1R14B, PPP1R14C, PPP1R1B, PPP1R42, PPP2R5C, PPT1, PRC1, PRCP, PREX2, PRF1, PRKCB, PRKG1, PRMT9, PRNP, PROCR, PROX1, PRR16, PRRG4, PRRX1, PRSS22, PRSS27, PRSS3, PRSS8, PRXL2A, PSAT1, PSCA, PSENEN, PSIP1, PSMB9, PSRC1, PTBP3, PTCH1, PTCRA, PTGDS, PTGS2, PTK6, PTN, PTPN1, PTPN22, PTPN6, PTPN7, PTPRB, PTPRC, PTPRE, PTPRM, PTPRZ1, PTTG1, PTX3, PYCARD, QKI, QSOX1, RAB11A, RAB11FIP1, RAB20, RAB25, RAB3A, RAB5B, RAB5IF, RAB7A, RAB9A, RABL2B, RAC2, RACGAP1, RAD21, RAD51AP1, RALBP1, RALGAPA2, RALGPS2, RAMP1, RAMP2, RANBP1, RANBP2, RAPGEF1, RAPGEF5, RARRES1, RARRES2, RASD1, RASGEF1B, RASGRP3, RASIP1, RASSF5, RASSF9, RBM38, RBP1, RBP7, RBPMS, REL, RELN, REXO2, RFLNB, RFX3, RFX4, RGCC, RGS1, RGS10, RGS16, RGS2, RGS3, RGS5, RHCG, RHOD, RHOH, RHOJ, RHOV, RIBC1, RIBC2, RIIAD1, RILPL2, RIOK3, RIPOR2, RMND5A, RNASE1, RNASE6, RNASET2, RNF130, RNF141, RNF149, RNF39, ROBO4, ROPN1L, RORA, RPA3, RPAIN, RPS6KA2, RRAD, RRBP1, RRM1, RRM2, RSPH1, RSPH4A, RSPH9, RTN1, RTN3, RUBCN, RUFY3, RUNX2, RUNX3, RUVBL1, RUVBL2, RXRG, S100A14, S100A16, S100A4, S100A8, S100A9, S100B, S100P, SAMD3, SAMD9, SAMHD1, SAMSN1, SASH1, SAXO2, SBK1, SBSPON, SCCPDH, SCEL, SCG3, SCG5, SCGB2A1, SCGB3A1, SCN3B, SCN7A, SCNN1A, SCRG1, SCT, SDC3, SDCBP2, SEC14L1, SECISBP2L, SEL1L3, SELENOM, SELENON, SELENOS, SELL, SELPLG, SEMA3A, SEMA3B, SEMA7A, SERINC2, SERPINA1, SERPINB1, SERPINB2, SERPINB9, SERPINE2, SERPINF1, SERPING1, SEZ6L2, SFN, SFRP1, SFRP2, SFRP4, SGK1, SGO1, SGO2, SGTA, SH2B3, SH2D2A, SH2D4A, SH3BGRL2, SH3BP5, SH3YL1, SHANK3, SHC1, SIDT1, SKA2, SKAP1, SKAP2, SLA, SLAMF7, SLC13A4, SLC15A3, SLC15A4, SLC16A3, SLC1A3, SLC20A1, SLC22A17, SLC25A23, SLC25A4, SLC27A3, SLC2A1, SLC35F1, SLC39A12, SLC39A5, SLC3A2, SLC40A1, SLC44A4, SLC6A13, SLC6A14, SLC7A11, SLC7A5, SLIT3, SLK, SLMAP, SLPI, SMAD1, SMAGP, SMAP2, SMARCA4, SMC2, SMC3, SMC4, SMIM22, SMIM24, SMIM3, SMIM5, SMOC2, SMPD3, SMS, SMTN, SNCA, SNCG, SNRPN, SNTN, SOCS1, SOD2, SORBS1, SOX10, SOX11, SOX18, SOX2, SOX7, SOX9, SP100, SPA17, SPACA9, SPAG1, SPAG16, SPAG17, SPAG6, SPAG8, SPARCL1, SPATA17, SPATA18, SPATA33, SPC25, SPEF1, SPEF2, SPI1, SPIB, SPINK1, SPINK5, SPINT1, SPINT2, SPMIP6, SPN, SPNS2, SPOCK2, SPON2, SPRR1B, SPRR3, SPSB3, SPTBN1, SQSTM1, SRD5A3, SRGAP3, SRGN, SRPX, SRRM4, ST14, ST6GALNAC1, STAB1, STAB2, STARD10, STEAP4, STK17A, STK17B, STK33, STK4, STMN1, STMN2, STMN4, STMND1, STN1, STOML3, STX11, SULF2, SVIP, SYNE2, SYNGR2, SYNPO2, SYP, SYT1, SYT11, SYTL3, TACC3, TACSTD2, TAGAP, TAGLN, TAGLN2, TAGLN3, TAMALIN, TAPBP, TAX1BP1, TAX1BP3, TBX1, TBX2, TBX3, TCEAL1, TCEAL2, TCEAL3, TCF21, TCF4, TCIM, TCTN1, TEKT1, TEKT2, TENT5A, TENT5C, TEX26, TEX9, TFDP2, TFF3, TFPI, TFPI2, TGFB1, TGFB1I1, TGFBI, TGFBR2, TGM2, THAP2, THBD, THBS1, THEMIS2, THSD7A, THY1, TIE1, TIMP2, TIMP3, TINAGL1, TINCR, TIPE1, TJP1, TK1, TLCD3B, TLE1, TM4SF1, TM4SF18, TMBIM1, TMC4, TMC5, TMEM100, TMEM106C, TMEM107, TMEM123, TMEM141, TMEM176A, TMEM176B, TMEM190, TMEM231, TMEM238, TMEM255B, TMEM35A, TMEM40, TMEM45B, TMEM54, TMEM88, TMEM8B, TMOD3, TMPO, TMPRSS11B, TMPRSS11D, TMPRSS11E, TMSB15A, TMT1A, TNF, TNFAIP2, TNFAIP3, TNFAIP8, TNFRSF12A, TNFRSF13C, TNFRSF1B, TNFRSF4, TNFSF10, TNFSF13B, TNFSF9, TNNT3, TNXB, TOP2A, TOR1AIP2, TPD52, TPD52L1, TPM1, TPM2, TPP1, TPPP3, TPX2, TRABD, TRAF4, TREM2, TRIB1, TRIOBP, TRIP10, TRIP13, TRPM3, TSC22D3, TSC22D4, TSGA10, TSPAN1, TSPAN13, TSPAN15, TSPAN18, TSPAN4, TSPAN5, TSPAN6, TSPAN8, TST, TSTD1, TTC9, TTR, TTYH1, TUBA1C, TUBA4A, TUBA4B, TUBB2A, TUBB2B, TUBB3, TUBB6, TWIST2, TXNIP, TYMP, TYMS, TYROBP, UACA, UBAC1, UBE2C, UBE2D1, UBE2J1, UBE2S, UBE2T, UBL3, UBXN10, UBXN11, UCHL1, UCP2, UGCG, UNC93B1, UPP1, USF2, USH1C, USP1, USP36, USP6NL, UTRN, VAMP5, VAMP8, VASH1, VCAN, VCF2, VCL, VKORC1, VPREB3, VPS35L, VPS37B, VPS4B, VSIG2, VSIG4, VSIR, VWA1, VWF, WASF1, WDR38, WDR54, WFDC1, WFDC2, WFIKKN2, WFS1, WIF1, XBP1, XKR4, YME1L1, YPEL3, YPEL5, YWHAG, ZBBX, ZC3HAV1, ZDHHC1, ZDHHC14, ZEB2, ZFAT, ZFP91, ZIC1, ZIC2, ZMYND10, ZNF117, ZNF185, ZNF267, ZNF331, ZNF462, ZNF487, ZWINT
